Paper: PMC4583304
Gene lists read by software from the paper's tables and supplementary files (Rummagene). Names were converted to human gene symbols, whatever the organism studied; row order is not kept.

Column: pone.0138978.s002.docx-0-Cytokine
Caption: the concentrations of IL-1, IL-5, IL-6, eotaxin, GM-CSF was substantially attenuated (Table A in **S1 File**)  Table A, Table B, Table C, Table D, Table E, Table F.(DOCX)  Click here for additional data file
Genes (15): CCL11, CCL2, CCL5, CXCL10, IL10, IL13, IL15, IL1RN, IL2, IL4, IL5, IL6, IL7, IL9, VEGFA
